Gene lists read by software from the paper's tables and supplementary files (Rummagene). Names were converted to human gene symbols, whatever the organism studied; row order is not kept.

Genes (6): EHMT1 SUV39H2 PRDM2 EHMT2 SETDB1 SUV39H1
Column: DataSheet2.XLSX-Figure9-Unnamed_1
Caption: Click here for additional data file

Genes (18): GFAP IL4 EHMT1 SUV39H2 KDM4C IL13 KDM4B BDNF SUV39H1 EZH2 IL10 KDM6A SETDB1 KDM4D KDM6B KDM4A PRDM2 EHMT2
Column: fphar-13-818423.nxml--qRT-PCR_primer_sequence_mouse
Caption: (TOYOBO, Japan) and specific primers. Primer sequences for the target genes are shown in **Table 2**  Primer sequences used for qRT-PCR experimentsIba-1TNF-αIL-1βiNOSIL-10GFAP18SKDM6AKDM6BBDNFEZH2KMT1AKMT1BKMT1CKMT1DKMT1EKMT8KDM4AKDM4BKDM4CKDM4DIL-4IL-13

Paper: PMC8859176
